Paper: PMC11802505
Gene lists read by software from the paper's tables and supplementary files (Rummagene). Names were converted to human gene symbols, whatever the organism studied; row order is not kept.

Column: fimmu-16-1518633.nxml-Table_1-Gene_name
Genes (12): OVOL1, NOTCH3, CERKL, NOTCH2, TP53, CDKN2A, KNSTRN, OVOL2, NOTCH1, TP63, RET, TLR4
